Paper: PMC12454365
Gene lists read by software from the paper's tables and supplementary files (Rummagene). Names were converted to human gene symbols, whatever the organism studied; row order is not kept.

Column: fcell-13-1647365.nxml-TABLE_2-UCSC_RefGene_Name
Genes (33): AGPAT3, ATP13A3, ATXN7, CD22, CEACAM18, CHMP3, COL5A1, DENND10, DNAJC27, FAM184A, FOXN2, GPD2, IGF1R, KLK8, LIMCH1, LIN28A, LRRC8D, MAX, MLLT3, NADSYN1, NCK1, NPC1, PACSIN2, RRM2, SERPINB6, SLC35B3, SLC9D1, SSX2IP, TG, TK2, TMEM181, TNFAIP3, VMP1

Column: fcell-13-1647365.nxml-TABLE_2-UCSC_RefGene_Name_Annovar
Genes (27): AGPAT3, ATP13A3, ATXN7, CD22, CEACAM18, DNAJC27, FAM184A, FOXN2, GPD2, IGF1R, LIMCH1, LIN28A, LRRC8D, MAX, MLLT3, NADSYN1, NCK1, NPC1, PACSIN2, RRM2, SERPINB6, SLC9D1, SSX2IP, TK2, TMEM181, TNFAIP3, VMP1

Column: DataSheet1.docx-7-UCSC_RefGene_Name
Genes (33): ABAT, BRCA1, CLEC2D, CNTF, DUSP19, EXOSC9, GNB4, GNMT, HIF3A, HOXA4, ISOC2, LHX6, LOC728392, LTB4R2, MARK2, MMP17, MRPL28, MTHFS, NFE2L2, NXN, PASK, PNKD, PON1, PRDM1, PWP1, RERE, RIPOR2, SGO2, SOX30, ST3GAL2, TM4SF1, UNC45A, YOD1

Column: DataSheet1.docx-8-UCSC_RefGene_Name
Genes (15): ABAT, CD300LG, CKMT2, CMYA5, HLA-E, ITPRIP, KLF13, MGRN1, NFAM1, NXN, SEPTIN9, SHC1, STAB1, TEX26, VARS1
